Source: Rummagene, which extracts columns of genes from supplementary tables. Genes are given as human symbols even where the study used another organism, and not in the table's order.

Genes (18): PTMA, NRG2, TSPAN4, LASP1, NECTIN2, TRANK1, SPRING1, SERP1, SUSD1, RFLNB, SMIM14, CAPN5, SRSF9, EBPL, SLC44A1, TWF1, TAGLN2, MMD
Column: oncotarget-02-029.nxml--Gene_Symbol
Caption: To investigate candidate molecular targets of miR-**1**  Down-regulated genes in miR-1 transfectantsAverageSERP1TAGLN2SLC44A1NRG2MMDTWF1PVRL2C4orf34LASP1TSPAN4NPPTMAEBPLANXA2P1SFRS9FAM101BCAPN5SUSD1TRANK1C12orf49

Paper: PMC3248152
